Paper: PMC11251082
Gene lists read by software from the paper's tables and supplementary files (Rummagene). Names were converted to human gene symbols, whatever the organism studied; row order is not kept.

Column: 44318_2024_113_MOESM10_ESM.pdf-1-ETV5
Genes (7): ABCA3 AGER COL1A1 FOXJ1 SCGB3A2 SOX9 VIM
